Source: Rummagene, which extracts columns of genes from supplementary tables. Genes are given as human symbols even where the study used another organism, and not in the table's order.

Genes (6): CLU, EGR1, AHNAK, BTG2, ATF3, FOS
Column: 6605576x6.xls-Sheet3-Table_S2
Caption: Click here for additional data file

Genes (39): BTG2, NR4A3, CD93, FRZB, DUSP2, TRIM37, PTP4A1, MCL1, FOS, EIF4A1, YWHAZ, ITGBL1, EIF1, KLF4, CD69, ZFAND5, CX3CR1, PNMA8A, JUN, SPRY1, H3-3B, SAV1, NR4A2, IL6, TXNIP, NR4A1, FOSB, PTGS2, IER2, EGR1, H2BC3, MAFF, RGS2, CDH19, RGS5, ATF3, ZFP36, DUSP1, ABLIM1
Column: 6605576a.nxml--Unnamed_0
Caption: expressed genes and the final P-values and fold changes are based on all samples (**Table 2**)  Comparison of gene expression fold change for 98 probe sets: RM : HN and RM : PMNEDD4LARL4CAQP3AHNAKLEPROTMCL1CHN1SEMA5ARGS5IER3TIMM23NSFPTP4A1aFHL1BAG5EIF5aNIPBLGMPPATROaGNB2CST3PDXDC2ZYXUBA1MARCKSRARAPELP1PRDX2RPL28COL16A1BAT2PLTPCLUPIB5PATNCIFI6INTS3H2AFXFLJ11292RPS26IFI35ZFP36L2C17orf101LRRC14NPIPL3BST2SEC14L1CALD1CSN2

Genes (47): MCL1, CHN1, AHNAK, PTP4A1, IER3, FHL1, NSF, INTS3, TIMM23, NEDD4L, ZYX, ZFP36L2, CST3, ARL4C, LEPROT, PRDX2, CLU, H2AX, UBA1, RPL28, NIPBL, PELP1, COL16A1, OGFOD3, SEMA5A, TRO, AQP3, INPP5J, BST2, RGS5, EIF5, BAG5, CALD1, IFI35, MARCKS, PRRC2A, GMPPA, RPS26, TNC, SEC14L1, PLTP, RARA, LRRC14, NPIPB3, IFI6, CSN2, GNB2
Column: 6605576a.nxml--Unnamed_5

Paper: PMC2855998
